Gene lists read by software from the paper's tables and supplementary files (Rummagene). Names were converted to human gene symbols, whatever the organism studied; row order is not kept.

Genes (39): ERAP1, ACE2, PLG, C1R, PREP, CASP3, DNPEP, RNPEP, ANPEP, CTSS, KLK6, CTSB, CNDP2, KLKB1, PCSK6, KLK8, PRSS8, NPEPPS, CTSD, CTSC, LTA4H, OTUB1, C2, FOLH1, CFD, ST14, BMP1, CTSA, CPB2, CFB, F2, DPP7, DPP3, CASP6, CPZ, XPNPEP1, PRCP, LGMN, MMP7
Column: nutrients-15-04169.nxml--Gene_Name
Caption: of the samples and are, according to uniprot.org, known to inhibit proteases and peptidases (**Table 3**)  List of 26 protease inhibitors identified in the proteome of at least 2/3 of the HM samples. Average ± St.dev. indicate average relative abundance +/− standard deviation in% of total protein. The type of inhibitor indicates the typical type of protease that is inhibited by the inhibitor (serine protease inhibitor, thiol = thiol protease inhibitor, metallo = metalloenzyme inhibitor). The order of the inhibitors is sorted from most to least abundant, based on the average of the relative abundanceSERPINA4SERPINA3SERPINA1CST3TIMP1KNG1SERPINC1SERPING1A2MSERPINF2APPPEBP1AMBPCSTBITIH1SERPINB6ITIH2TIMP4SERPIND1WFDC2SERPINB1SERPINI1APLP2CASTSERPINA5RECK

Genes (26): ITIH1, SERPING1, APP, WFDC2, SERPIND1, TIMP1, CSTB, SERPINI1, ITIH2, SERPINA4, SERPINC1, SERPINB6, A2M, CAST, SERPINF2, KNG1, PEBP1, CST3, SERPINB1, SERPINA1, APLP2, SERPINA5, AMBP, RECK, SERPINA3, TIMP4
Column: nutrients-15-04169.nxml--Gene

Paper: PMC10574734
